Paper: PMC13552879
Source: Rummagene, which extracts columns of genes from supplementary tables. Genes are given as human symbols even where the study used another organism, and not in the table's order.

Column: pnas.2603888123.sd01.xlsx-S1A_Shear-dep_DEGs-GeneName
Genes (744): AADAC, AARS1, ABHD10, ABHD3, ABLIM2, ABTB2, ACADSB, ACHE, ACKR1, ACTB, ACVR1C, ADAMTS4, ADAT3, ADGRB1, ADGRD1, ADGRL2, ADM2, ADPRHL1, ADRB2, AFAP1L2, AFF3, AGMAT, AHRR, AK4, AK5, ALDH1A1, ALDH1B1, ALDH3A1, ALDH3B1, ALDH7A1, ALDH8A1, ALOXE3, ALPL, AMN, ANGPT1, ANGPTL6, ANKFN1, ANKRD2, ANKRD45, ANKRD50, ANKRD61, ANKRD7, ANLN, ANOS1, APEX1, APLF, APOL2, APOM, ARHGAP27, ARHGAP28, ARHGDIB, ARHGEF2, ARL17B, ARL9, ART4, ASF1B, ASIC3, ASNS, ASPRV1, ATP2A3, ATP2B1, ATP2B4, ATP8B3, ATRNL1, AURKB, AVIL, AWAT2, BANP, BCL2L1, BCORL1, BDH1, BDNF, BEST1, BEX1, BFSP1, BHMT2, BRINP1, BRIP1, C14orf132, C21orf58, C2CD2L, C2CD4C, C2orf42, C2orf66, C6orf132, C8orf44-SGK3, C9orf43, CA12, CADM2, CADM3, CALD1, CAPN11, CARD8, CARS1, CASKIN2, CBLN2, CCDC137, CCDC154, CCDC169, CCDC183, CCDC74A, CCDC74B, CCDC78, CCDC85A, CCN2, CCNA2, CCNB3, CCNE2, CCRL2, CD28, CD302, CDC42EP2, CDCA2, CDCA3, CDCA7, CDCA7L, CDCA8, CDH2, CDH22, CDKN2C, CEACAM21, CEBPB, CECR2, CENPM, CFAP161, CFAP20DC, CFAP70, CFAP92, CHAC1, CHORDC1, CIDEB, CIMAP1B, CKB, CLDN15, CLDN16, CLIC2, CLK1, CLK4, CNIH3, CNKSR3, CNN1, CNN2, CNST, CNTN3, COL17A1, COL23A1, COL24A1, COL9A3, COMTD1, CORO1A, CPNE8, CREBRF, CRISPLD2, CRLF1, CRP, CSRP1, CTH, CTNS, CXCL12, CXCL5, CYP1A1, CYP2D6, CYP2E1, CYP2J2, CYP7A1, DAAM1, DAAM2, DAGLB, DAPK2, DCAF12L1, DCAF12L2, DCAF16, DCAF8L2, DDAH1, DDIT3, DDIT4, DDIT4L, DDTL, DEDD2, DENND2A, DENND2B, DEPDC1B, DERA, DHH, DHRS3, DHRS9, DISP1, DIXDC1, DLC1, DLG4, DLL1, DMC1, DNAI4, DNAI7, DNAJB1, DNAJB9, DNAJC22, DNAL1, DNASE1L2, DOCK11, DOK5, DPF1, DPY19L2, DRC2, DUT, DYTN, E2F8, EDN1, EEF1A2, EFCAB5, EFEMP1, EFNB2, EGFL8, EGR1, EGR3, EID3, EIF2AK3, ELMOD3, ENAM, ENC1, ENG, ENO2, EPB41L5, ERI1, ERN1, ERO1B, ERP27, ERVMER34-1, ETS2, ETV2, EXPH5, F2R, F2RL3, FAM107B, FAM111B, FAM135A, FAM184A, FAM209B, FAM47E, FAM86B2, FBLN7, FBP1, FBXL7, FBXO43, FBXO48, FCN3, FCRLB, FGFBP3, FHDC1, FILIP1, FLRT3, FMNL1, FOXC1, FOXL2, FSBP, FSCN3, FTL, G0S2, GAB3, GABRR2, GADD45G, GALNT14, GALNT9, GCAT, GCKR, GCNA, GCSH, GDF6, GEM, GGACT, GINS1, GINS2, GKAP1, GMFG, GNAT2, GNG7, GOLGA7B, GPAT3, GPC6, GPLD1, GPR162, GPR3, GRAPL, GXYLT2, H2AC20, H2BC15, H4C12, HAAO, HCN3, HEG1, HELLS, HERPUD1, HES6, HESX1, HIPK1, HMGB1, HMGB3, HMGN3, HNRNPH2, HOGA1, HOXA10, HPDL, HRCT1, HRH4, HSF4, HSPA12A, HSPA12B, HSPA1A, HSPA1B, HSPA6, HSPH1, HTRA3, HYAL2, HYPK, IAH1, IDNK, IER5, IFI16, IFNE, IFRD1, IKBKE, IL21R, IL6R, INKA2, INO80B, INPP1, INSYN2B, IQGAP2, IRAK2, IRF1, IRF7, ISG20, ISOC1, ITGA9, ITGB1BP2, ITGBL1, ITPKA, JPH4, KANK2, KCNAB1, KCNG1, KCNJ12, KCNJ2, KCNMB4, KCNN3, KCTD16, KDR, KIAA0040, KIF11, KIF23, KIF6, KLF2, KLF8, KLHDC8A, KLHL13, KLHL21, KLHL23, KLHL3, KRT7, KSR2, L1CAM, LACC1, LARP6, LEPROT, LIMA1, LIMS4, LINGO2, LOC102724594, LPAR6, LRRC20, LRRC4C, LRRC70, LSMEM1, LURAP1L, LXN, LYG1, LYPD6, LYST, MAFA, MAFF, MAGED4, MAGEL2, MAGI1, MAL2, MAML2, MAN1A1, MANSC1, MANSC4, MBNL3, MCM10, MCM2, MCM4, MCM5, MCM6, ME1, MEGF10, METTL16, MEX3A, MEX3C, MEX3D, MFAP3L, MICAL2, MKI67, MLIP, MMP1, MMP19, MOB2, MOB3C, MOV10L1, MPV17L, MT2A, MTFR2, MTHFD2, MTO1, MUC4, MYBL2, MYCBPAP, MYH10, NAP1L5, NBPF1, NCAM1, NDC80, NEFH, NEXN, NFIL3, NHERF2, NHS, NHSL3, NID2, NIPSNAP2, NKAPL, NOX4, NPC1, NPEPPS, NPIPA5, NPW, NQO1, NRG1, NRG2, NUDT16, NUPR1, NXPH4, NYAP1, OAF, OTUB2, OXTR, PALMD, PAQR5, PATZ1, PAWR, PAX8, PAX9, PBK, PCDH12, PCDHGC4, PCSK1, PCYOX1L, PDCD1LG2, PDE1A, PDE1C, PDE4B, PDE7B, PDGFRB, PDGFRL, PDP2, PER2, PEX10, PHF1, PHLDA1, PI16, PIERCE2, PIK3IP1, PIP5K1B, PLA1A, PLD4, PLD6, PLEKHB2, PLEKHF1, PLEKHG1, PLEKHH3, PLEKHM1, PLGLB1, PLGRKT, PLIN2, PLPPR4, PLVAP, PLXNA4, PMCH, PNKD, PNMA8A, POLR3G, POP5, PPFIBP1, PPP1R15A, PPP1R18, PPP2R5B, PPT1, PRICKLE1, PRICKLE2, PRKAA2, PRMT2IP, PRR15, PRR16, PRR4, PRRX1, PSAT1, PSMG4, PSPN, PTGR1, PTH1R, PTPN14, PTPRH, PTPRR, PTTG1, PXDNL, RAB36, RAB39B, RAB40AL, RAB9B, RAMP2, RASD1, RASGRF2, REEP6, REXO5, RFTN1, RFX2, RGCC, RGL1, RGS22, RGS4, RHBDF1, RHOB, RHOBTB1, RHOBTB3, RIC8B, RIGI, RINL, RIPOR1, RMI2, RND1, RNF152, RP1L1, RPL36A-HNRNPH2, RYR1, S1PR3, SACK1D, SAMD15, SAPCD1, SAPCD2, SARM1, SCN3B, SCUBE1, SDC1, SDCBP, SDHAF3, SELPLG, SEMA3A, SEMA4B, SEMA6D, SEPTIN3, SERHL2, SERTAD4, SESN2, SFN, SFXN2, SGK1, SGSM1, SH3BP4, SH3PXD2A, SHISA3, SHROOM3, SIK1, SINHCAF, SIRAL2, SIRPB2, SLC12A6, SLC12A8, SLC1A4, SLC22A23, SLC25A15, SLC25A21, SLC25A35, SLC29A2, SLC2A4, SLC35E4, SLC35G1, SLC38A3, SLC38A4, SLC39A1, SLC3A2, SLC6A9, SLC7A2, SLC7A5, SLCO4C1, SLX1A, SMIM1, SMIM10, SMIM20, SMIM43, SNAI1, SNAP25, SNTB1, SNX16, SOCS3, SOX4, SPAAR, SPC24, SPC25, SPEF2, SPMIP6, SPMIP8, SPOCD1, SPRED3, SQSTM1, SRPK3, SRSF12, SSTR1, STAR, STAT4, STC1, STC2, STEAP1, STEAP2, STING1, STK33, STK40, STON1-GTF2A1L, STPG1, STRIP2, SUDS3, SULT1C4, SUMO4, SWT1, SYNE1, SYNE3, SYT9, SYTL4, TAFA5, TBX19, TCEAL2, TCF4, TCP10L, TCP11L2, TEAD3, TENT5C, TET1, TEX9, TFEB, TG, THAP2, THBS1, THSD1, TIGD4, TK1, TK2, TLCD3B, TLR1, TMBIM1, TMC8, TMED7-TICAM2, TMEM121B, TMEM123, TMEM151A, TMEM169, TMEM233, TMEM236, TMEM237, TMEM265, TMEM35A, TMEM38A, TMEM79, TMPO, TMTC1, TNFRSF10A, TNFRSF11B, TNFRSF13C, TNFRSF21, TNFRSF8, TNXB, TOM1L1, TOMM6, TPM1, TPRG1, TRIB3, TRIM14, TRIM6, TRIP13, TRNP1, TSC22D3, TSPAN15, TSPYL4, TSSK6, TTC12, TTC17, TTN, TUBE1, UBC, UCK2, UCN, UHRF1, ULBP1, ULBP2, USP13, UTS2B, VEGFA, VEGFD, VGLL3, VIP, VLDLR, WDR76, WFIKKN1, WHRN, WNK1, WNT9A, YPEL2, ZDHHC18, ZFAND2A, ZFHX4, ZNF117, ZNF177, ZNF222, ZNF254, ZNF274, ZNF366, ZNF419, ZNF425, ZNF467, ZNF513, ZNF527, ZNF546, ZNF547, ZNF582, ZNF585B, ZNF674, ZNF704, ZNF726, ZNF79, ZNF790, ZNF800, ZNF844, ZNF860, ZSCAN25, ZSCAN9, ZSWIM5

Column: pnas.2603888123.sd01.xlsx-S1C_Pcdhg-dep_DEGs-DEGs_Up
Genes (302): ABCA1, ABCG1, ABCG2, ACCS, ACKR3, ACOX2, ACTL10, ADAP1, ADGRF5, ADHFE1, ADM5, AGRN, AKAP5, AMOTL2, ANGPTL1, ANKRD33B, ARL4C, ARMCX4, ATOH8, ATP6V1C2, ATP8A1, B3GALT4, BANK1, BBS1, BCAM, BCL2L11, BCOR, BDNF, BIRC3, BMF, BMP2, BST2, C11orf96, C3orf52, C6orf132, CACNB4, CAMKK2, CASP1, CASTOR1, CCDC74A, CCL2, CD14, CD34, CD83, CDA, CDC50A, CEACAM1, CEBPA, CECR2, CFB, CHMP1B, CHMP4C, CHRNA1, CIART, CITED4, CLDN23, CLDN7, CMPK2, CMTM8, COLEC12, CORO2A, CRACR2B, CREB5, CRYBG1, CSF1, CUX1, CXADR, CXCL1, CXCL2, CXCL3, CXCL8, CXXC5, CYBA, CYYR1, DACT1, DHH, DHRS3, DIPK2B, DIRAS1, DOC2B, DRC11, DSC3, DSP, DUSP1, DUSP10, DUSP5, DUSP8, EBI3, EGR3, EHD1, ENPP2, EPHB1, EPSTI1, F3, FABP4, FAM107A, FAM131A, FAM167B, FAM217B, FAM229A, FAXDC2, FILIP1L, FJX1, FLT4, FOS, FOSB, FUCA1, FZD7, GABARAPL1, GADD45B, GAS6, GATA3, GATA6, GBP4, GDF7, GDPD5, GJA5, GLIS2, GLUD2, GMFG, GOLGA8K, GPC5, GPR146, GPRC5B, GPRIN3, GSAP, GUCY1A1, H1-4, H2AC6, H2BC11, H2BC12, H2BC21, H2BC5, HERC5, HERC6, HES4, HEY1, HLA-A, HLA-B, HLA-C, HLA-F, HOXB9, HOXD9, HSBP1L1, HSD17B2, HSPA6, HYPK, ID2, IER5L, IFI27, IFI44L, IFI6, IFIT1, IFIT2, IFIT3, IFITM1, IL33, IL3RA, IRF1, IRF2BPL, IRS2, ISG15, ITGB2, JUNB, KAT7, KCNN3, KCNS3, KLF4, LBH, LGALS3BP, LGALS9, LIMS4, LZTS3, MAFF, MAFK, MAN1C1, MAP2K6, MAP3K8, MEGF6, MISP3, MKRN3, MMP28, MN1, MOAP1, MSX1, MX1, MYC, MYCL, N4BP2L1, NEIL1, NFKBIA, NOG, NOS1AP, NOTCH4, NR4A1, NR4A2, NUAK2, NXPH3, OAS1, OAS2, OAS3, OAZ2, OLFML2A, OLFML3, PABPC3, PAPPA, PARD6A, PCDH12, PCDH7, PDE2A, PDE4B, PKD1L1, PLAC8, PLCB2, PLLP, PPP1R1C, PRICKLE2, PROM1, PRRX2, PSMB9, RAB40C, RAB8B, RAMP2, RELB, RHOU, RHPN1, RNASE1, RND1, RNF148, RTN4RL2, SCN9A, SELE, SEMA3G, SEMA6C, SEPTIN1, SEPTIN4, SERTAD4, SHB, SIK1, SIRPB1, SIX1, SKIDA1, SLC15A3, SLC39A1, SLC46A3, SLC67A1, SMAD6, SMAD7, SMIM10L2A, SMIM3, SMOC1, SOCS1, SOCS2, SOX5, SOX7, ST8SIA6, STX11, STX16, SYCP2, TCAF2, TCF15, TCF7, TCIM, TEN1, TESMIN, TFAP2A, TGFB2, TGM2, THSD7B, TIMP3, TLCD4, TMEM217, TMEM273, TMEM88, TMOD1, TNFAIP3, TNFAIP8, TNFRSF10C, TNFRSF6B, TNFSF10, TNFSF12, TNFSF13, TRAF1, TREX1, TSPAN2, TSPAN7, UBE2L6, UBE2QL1, UNC5B, VEGFC, VLDLR, VSIR, XAF1, ZBED6, ZBTB20, ZC3H12A, ZFY, ZNF133, ZNF3, ZNF467, ZNF503, ZSCAN25

Column: pnas.2603888123.sd01.xlsx-S1C_Pcdhg-dep_DEGs-DEGs_Down
Genes (182): ABCC3, ABHD18, ADAM12, ADM2, ADTRP, AFF3, AKR1C1, AKR1C2, ALDH1L2, ANKRD23, ANKRD33, APCDD1, APCDD1L, APOD, ARHGAP22, ARHGAP6, ARL10, ARL6, ARMCX3, B4GALNT1, BEND6, BRCA2, BRI3BP, C17orf100, C18orf54, C1orf162, C2CD4A, CACNG7, CADM3, CCDC152, CCDC190, CCDC77, CDH15, CDKL1, CDKL3, CDKL5, CENPI, CENPS-CORT, CFAP58, CHORDC1, CLCN5, COL11A1, COLQ, CORO1A, CPA3, CRTAC1, DDX17, DEPP1, DNAJA3, DNAL1, DNASE1, DNHD1, DOCK10, DOCK2, EDEM3, EPHB6, FAM161A, FANCB, FAT3, FBLN5, FGD4, G2E3, GABBR2, GCNT1, GDPD3, GDPGP1, GJC2, GK, GOLGA8O, GOLPH3L, GPR75, HERC4, IGIP, IL31RA, INTS2, INTU, ITGA8, KCNAB1, KCNG1, KCNJ15, KHDC4, KIF4B, KRT19, LBHD1, LRP8, LUC7L3, MAP1A, MAPK8IP2, MCTP2, MEF2B, MMP10, NANOS1, NAPEPLD, NEGR1, NEK10, NOC3L, NPAS3, NR5A2, NRXN3, NTM, NUPR1, NYAP1, ODAD4, OLFML2B, OR1L8, PCDHA3, PCDHA7, PCDHGA1, PCDHGA12, PCDHGA3, PCDHGA4, PCDHGA8, PCLO, PFKFB4, PIK3R2, PKHD1L1, PLA2G4A, PLEKHN1, PLXDC2, PMCH, POLR3G, PREPL, PRRG2, RAG1, RBPJ, RELN, REP15, RGS17, RGS5, RNGTT, RTN1, RUNDC3B, SAXO2, SCFD2, SH2D5, SHANK1, SLC13A3, SLC26A4, SLC33A1, SLC47A1, SLC4A8, SLC5A3, SLF2, SLFN11, SLIT3, SLX4IP, SMIM11, SMIM14, SPACDR, SPOCK1, SPRED3, SRBD1, ST8SIA2, STC2, STXBP4, SYNE3, TBXAS1, TGM1, THBS2, TMEM156, TMEM171, TMEM97, TMOD2, TNR, TOM1L1, TPPP, TRIM46, TRMT13, TTLL7, TUB, USP44, WNT2B, XPO1, XRRA1, ZDHHC20, ZNF248, ZNF343, ZNF404, ZNF551, ZNF594, ZNF730, ZSCAN31

Column: pnas.2603888123.sd01.xlsx-S1C_Pcdhg-dep_DEGs-DEGs_Up_and_down
Genes (484): ABCA1, ABCC3, ABCG1, ABCG2, ABHD18, ACCS, ACKR3, ACOX2, ACTL10, ADAM12, ADAP1, ADGRF5, ADHFE1, ADM2, ADM5, ADTRP, AFF3, AGRN, AKAP5, AKR1C1, AKR1C2, ALDH1L2, AMOTL2, ANGPTL1, ANKRD23, ANKRD33, ANKRD33B, APCDD1, APCDD1L, APOD, ARHGAP22, ARHGAP6, ARL10, ARL4C, ARL6, ARMCX3, ARMCX4, ATOH8, ATP6V1C2, ATP8A1, B3GALT4, B4GALNT1, BANK1, BBS1, BCAM, BCL2L11, BCOR, BDNF, BEND6, BIRC3, BMF, BMP2, BRCA2, BRI3BP, BST2, C11orf96, C17orf100, C18orf54, C1orf162, C2CD4A, C3orf52, C6orf132, CACNB4, CACNG7, CADM3, CAMKK2, CASP1, CASTOR1, CCDC152, CCDC190, CCDC74A, CCDC77, CCL2, CD14, CD34, CD83, CDA, CDC50A, CDH15, CDKL1, CDKL3, CDKL5, CEACAM1, CEBPA, CECR2, CENPI, CENPS-CORT, CFAP58, CFB, CHMP1B, CHMP4C, CHORDC1, CHRNA1, CIART, CITED4, CLCN5, CLDN23, CLDN7, CMPK2, CMTM8, COL11A1, COLEC12, COLQ, CORO1A, CORO2A, CPA3, CRACR2B, CREB5, CRTAC1, CRYBG1, CSF1, CUX1, CXADR, CXCL1, CXCL2, CXCL3, CXCL8, CXXC5, CYBA, CYYR1, DACT1, DDX17, DEPP1, DHH, DHRS3, DIPK2B, DIRAS1, DNAJA3, DNAL1, DNASE1, DNHD1, DOC2B, DOCK10, DOCK2, DRC11, DSC3, DSP, DUSP1, DUSP10, DUSP5, DUSP8, EBI3, EDEM3, EGR3, EHD1, ENPP2, EPHB1, EPHB6, EPSTI1, F3, FABP4, FAM107A, FAM131A, FAM161A, FAM167B, FAM217B, FAM229A, FANCB, FAT3, FAXDC2, FBLN5, FGD4, FILIP1L, FJX1, FLT4, FOS, FOSB, FUCA1, FZD7, G2E3, GABARAPL1, GABBR2, GADD45B, GAS6, GATA3, GATA6, GBP4, GCNT1, GDF7, GDPD3, GDPD5, GDPGP1, GJA5, GJC2, GK, GLIS2, GLUD2, GMFG, GOLGA8K, GOLGA8O, GOLPH3L, GPC5, GPR146, GPR75, GPRC5B, GPRIN3, GSAP, GUCY1A1, H1-4, H2AC6, H2BC11, H2BC12, H2BC21, H2BC5, HERC4, HERC5, HERC6, HES4, HEY1, HLA-A, HLA-B, HLA-C, HLA-F, HOXB9, HOXD9, HSBP1L1, HSD17B2, HSPA6, HYPK, ID2, IER5L, IFI27, IFI44L, IFI6, IFIT1, IFIT2, IFIT3, IFITM1, IGIP, IL31RA, IL33, IL3RA, INTS2, INTU, IRF1, IRF2BPL, IRS2, ISG15, ITGA8, ITGB2, JUNB, KAT7, KCNAB1, KCNG1, KCNJ15, KCNN3, KCNS3, KHDC4, KIF4B, KLF4, KRT19, LBH, LBHD1, LGALS3BP, LGALS9, LIMS4, LRP8, LUC7L3, LZTS3, MAFF, MAFK, MAN1C1, MAP1A, MAP2K6, MAP3K8, MAPK8IP2, MCTP2, MEF2B, MEGF6, MISP3, MKRN3, MMP10, MMP28, MN1, MOAP1, MSX1, MX1, MYC, MYCL, N4BP2L1, NANOS1, NAPEPLD, NEGR1, NEIL1, NEK10, NFKBIA, NOC3L, NOG, NOS1AP, NOTCH4, NPAS3, NR4A1, NR4A2, NR5A2, NRXN3, NTM, NUAK2, NUPR1, NXPH3, NYAP1, OAS1, OAS2, OAS3, OAZ2, ODAD4, OLFML2A, OLFML2B, OLFML3, OR1L8, PABPC3, PAPPA, PARD6A, PCDH12, PCDH7, PCDHA3, PCDHA7, PCDHGA1, PCDHGA12, PCDHGA3, PCDHGA4, PCDHGA8, PCLO, PDE2A, PDE4B, PFKFB4, PIK3R2, PKD1L1, PKHD1L1, PLA2G4A, PLAC8, PLCB2, PLEKHN1, PLLP, PLXDC2, PMCH, POLR3G, PPP1R1C, PREPL, PRICKLE2, PROM1, PRRG2, PRRX2, PSMB9, RAB40C, RAB8B, RAG1, RAMP2, RBPJ, RELB, RELN, REP15, RGS17, RGS5, RHOU, RHPN1, RNASE1, RND1, RNF148, RNGTT, RTN1, RTN4RL2, RUNDC3B, SAXO2, SCFD2, SCN9A, SELE, SEMA3G, SEMA6C, SEPTIN1, SEPTIN4, SERTAD4, SH2D5, SHANK1, SHB, SIK1, SIRPB1, SIX1, SKIDA1, SLC13A3, SLC15A3, SLC26A4, SLC33A1, SLC39A1, SLC46A3, SLC47A1, SLC4A8, SLC5A3, SLC67A1, SLF2, SLFN11, SLIT3, SLX4IP, SMAD6, SMAD7, SMIM10L2A, SMIM11, SMIM14, SMIM3, SMOC1, SOCS1, SOCS2, SOX5, SOX7, SPACDR, SPOCK1, SPRED3, SRBD1, ST8SIA2, ST8SIA6, STC2, STX11, STX16, STXBP4, SYCP2, SYNE3, TBXAS1, TCAF2, TCF15, TCF7, TCIM, TEN1, TESMIN, TFAP2A, TGFB2, TGM1, TGM2, THBS2, THSD7B, TIMP3, TLCD4, TMEM156, TMEM171, TMEM217, TMEM273, TMEM88, TMEM97, TMOD1, TMOD2, TNFAIP3, TNFAIP8, TNFRSF10C, TNFRSF6B, TNFSF10, TNFSF12, TNFSF13, TNR, TOM1L1, TPPP, TRAF1, TREX1, TRIM46, TRMT13, TSPAN2, TSPAN7, TTLL7, TUB, UBE2L6, UBE2QL1, UNC5B, USP44, VEGFC, VLDLR, VSIR, WNT2B, XAF1, XPO1, XRRA1, ZBED6, ZBTB20, ZC3H12A, ZDHHC20, ZFY, ZNF133, ZNF248, ZNF3, ZNF343, ZNF404, ZNF467, ZNF503, ZNF551, ZNF594, ZNF730, ZSCAN25, ZSCAN31

Column: pnas.2603888123.sd02.xlsx-S2A_STVs_LINCS-Gene
Genes (946): ABCB6, ABCC5, ABCF1, ABCF3, ABHD4, ABHD6, ABL1, ACAA1, ACAT2, ACBD3, ACD, ACLY, ACOT9, ADAM10, ADAT1, ADGRE5, ADGRG1, ADH5, ADI1, ADO, ADRB2, AGL, AKAP8, AKAP8L, AKR7A2, AKT1, ALAS1, ALDH7A1, ALDOA, ALDOC, AMDHD2, ANKRD10, ANO10, ANXA7, APBB2, APOE, APP, APPBP2, ARFIP2, ARHGAP1, ARHGEF12, ARHGEF2, ARID4B, ARID5B, ARL4C, ARNT2, ARPP19, ASAH1, ASCC3, ATF1, ATF5, ATF6, ATG3, ATMIN, ATP11B, ATP1B1, ATP2C1, ATP6V0B, ATP6V1D, AURKA, AURKB, AXIN1, B4GAT1, BACE2, BAG3, BAMBI, BAX, BCL2, BCL7B, BDH1, BECN1, BHLHE40, BID, BIRC2, BIRC5, BLCAP, BLMH, BLTP2, BLVRA, BMP4, BNIP3, BNIP3L, BPHL, BRCA1, BTK, BUB1B, BZW2, C2CD2, C2CD2L, C2CD5, C5, CAB39, CALM3, CALU, CAMSAP2, CANT1, CAPN1, CARMIL1, CASC3, CASK, CASP10, CASP2, CASP3, CASP7, CAST, CAT, CBLB, CBR1, CBR3, CCDC85B, CCDC86, CCDC92, CCL2, CCNA1, CCNA2, CCNB1, CCNB2, CCND1, CCND3, CCNE2, CCNF, CCNH, CCP110, CD320, CD40, CD44, CD58, CDC20, CDC25A, CDC25B, CDC42, CDC45, CDCA4, CDK1, CDK19, CDK2, CDK4, CDK5R1, CDK6, CDK7, CDKN1A, CDKN1B, CDKN2A, CEBPA, CEBPD, CEBPZ, CEMIP2, CENPE, CEP57, CERK, CETN3, CFLAR, CGRRF1, CHAC1, CHEK1, CHEK2, CHERP, CHIC2, CHMP4A, CHMP6, CHN1, CHP1, CIAO3, CIAPIN1, CIRBP, CISD1, CLIC4, CLPX, CLSTN1, CLTB, CLTC, CNDP2, CNOT4, CNPY3, COASY, COG2, COG4, COG7, COL1A1, COL4A1, COPB2, COPS7A, COQ8A, CORO1A, CPNE3, CPSF4, CREB1, CREG1, CRELD2, CRK, CRKL, CRTAP, CRYZ, CSK, CSNK1A1, CSNK1E, CSNK2A2, CSRP1, CTNNAL1, CTNND1, CTSD, CTSL, CTTN, CXCL2, CXCR4, CYB561, CYCS, CYTH1, DAG1, DAXX, DCK, DCTD, DCUN1D4, DDB2, DDIT4, DDR1, DDX10, DDX42, DECR1, DENND2D, DERA, DFFA, DFFB, DHDDS, DHRS7, DHX29, DIPK1A, DLD, DMAC2L, DMTF1, DNAJA3, DNAJB1, DNAJB2, DNAJB6, DNAJC15, DNM1, DNM1L, DNMT1, DNMT3A, DNTTIP2, DPH2, DRAP1, DSG2, DUSP14, DUSP22, DUSP3, DUSP4, DUSP6, DYNLT3, DYRK3, E2F2, EAPP, EBNA1BP2, EBP, ECD, ECH1, EDEM1, EDN1, EED, EFCAB14, EGF, EGFR, EGR1, EIF4EBP1, EIF4G1, EIF5, ELAC2, ELAVL1, ELOVL6, ELP1, EML3, ENOPH1, ENOSF1, EPB41L2, EPHB2, EPN2, ERBB2, ERBB3, ERO1A, ETFB, ETS1, ETV1, EVL, EXT1, EZH2, FAH, FAIM, FAM20B, FAS, FASTKD5, FAT1, FBXL12, FBXO11, FBXO21, FBXO7, FCHO1, FDFT1, FEZ2, FGFR2, FGFR4, FHL2, FIS1, FKBP14, FKBP4, FOS, FOSL1, FOXJ3, FOXO3, FOXO4, FPGS, FRS2, FSD1, FUT1, FYN, FZD1, FZD7, G3BP1, GAA, GABPB1, GADD45A, GADD45B, GALE, GAPDH, GATA2, GATA3, GDPD5, GFOD1, GFPT1, GHR, GLI2, GLOD4, GLRX, GMNN, GNA11, GNAI1, GNAI2, GNAS, GNB5, GNPDA1, GOLT1B, GPATCH8, GPC1, GPER1, GRB10, GRN, GRWD1, GSTM2, GSTZ1, GTF2A2, GTF2E2, GTPBP8, HACD3, HADH, HAT1, HDAC2, HDAC6, HDGFL3, HEATR1, HEBP1, HERC6, HERPUD1, HES1, HIF1A, HK1, HMG20B, HMGA2, HMGCR, HMGCS1, HMOX1, HOMER2, HOOK2, HOXA10, HOXA5, HPRT1, HS2ST1, HSD17B10, HSD17B11, HSPA1A, HSPA4, HSPA8, HSPB1, HSPD1, HTATSF1, HTRA1, HYOU1, IARS2, ICAM1, ICAM3, ICMT, ID2, IDE, IER3, IFNAR1, IFRD2, IGF1R, IGF2BP2, IGF2R, IGFBP3, IGHMBP2, IKBKB, IKBKE, IKZF1, IL13RA1, IL1B, IL4R, ILK, INPP1, INPP4B, INSIG1, INTS3, IPO13, IQGAP1, ISOC1, ITFG1, ITGAE, ITGB1BP1, ITGB5, JADE2, JMJD6, JPT2, JUN, KAT6A, KAT6B, KCNK1, KCTD5, KDELR2, KDM3A, KDM5A, KDM5B, KEAP1, KHDC4, KIAA0753, KIF14, KIF20A, KIF2C, KIF5C, KIT, KLHDC2, KLHL21, KLHL9, KTN1, LAGE3, LAMA3, LAP3, LBR, LGALS8, LGMN, LIG1, LIPA, LOXL1, LPAR2, LPGAT1, LRP10, LRPAP1, LRRC41, LSM5, LSM6, LSR, LYN, LYPLA1, LYRM1, MACF1, MALT1, MAMLD1, MAN2B1, MAP2K5, MAP3K4, MAP4K4, MAP7, MAPK13, MAPK1IP1L, MAPK9, MAPKAPK2, MAPKAPK3, MAPKAPK5, MAST2, MAT2A, MBNL1, MBNL2, MBOAT7, MBTPS1, MCM3, MCOLN1, MCUR1, ME2, MEF2C, MELK, MEST, METRN, MICALL1, MINDY1, MKNK1, MLEC, MLLT11, MMP1, MMP2, MNAT1, MOK, MPC2, MPZL1, MRPL12, MRPL19, MRPS16, MRPS2, MSH6, MSRA, MTA1, MTERF3, MTF2, MTFR1, MTHFD2, MUC1, MVP, MYBL2, MYC, MYCBP, MYCBP2, MYL9, MYLK, MYO10, NCAPD2, NCK1, NCK2, NCOA3, NENF, NET1, NFATC3, NFATC4, NFE2L2, NFIL3, NFKB2, NFKBIA, NFKBIB, NFKBIE, NGRN, NIPSNAP1, NISCH, NIT1, NMT1, NNT, NOL3, NOLC1, NOS3, NOSIP, NOTCH1, NPC1, NPDC1, NPEPL1, NPRL2, NR1H2, NR2F6, NR3C1, NRAS, NRIP1, NSDHL, NT5DC2, NUCB2, NUDCD3, NUDT9, NUP133, NUP62, NUP85, NUP88, NUP93, NUSAP1, NVL, ORC1, OXA1L, OXCT1, OXSR1, P4HA2, P4HTM, PACSIN3, PAF1, PAFAH1B1, PAFAH1B3, PAICS, PAK1, PAK4, PAN2, PARP1, PARP2, PAX8, PCBD1, PCCB, PCK2, PCM1, PCMT1, PCNA, PDGFA, PDHX, PDIA5, PDLIM1, PDS5A, PECR, PEX11A, PFKL, PGAM1, PGM1, PGRMC1, PHGDH, PHKA1, PHKB, PHKG2, PIGB, PIH1D1, PIK3C2B, PIK3C3, PIK3CA, PIK3R3, PIK3R4, PIN1, PIP4K2B, PKIG, PLA2G15, PLA2G4A, PLCB3, PLEKHJ1, PLEKHM1, PLK1, PLOD3, PLP2, PLS1, PLSCR1, PMAIP1, PMM2, PNKP, PNP, POLB, POLD4, POLE2, POLG2, POLR1C, POLR2I, POLR2K, POP4, PPARD, PPARG, PPIC, PPIE, PPOX, PPP1R13B, PPP2R3C, PPP2R5A, PPP2R5E, PRAF2, PRCP, PRKACA, PRKAG2, PRKCD, PRKCH, PRKCQ, PRKX, PROS1, PRPF4, PRR7, PRSS23, PRUNE1, PSIP1, PSMB10, PSMB8, PSMD10, PSMD2, PSMD4, PSMD9, PSME1, PSME2, PSMG1, PSRC1, PTGS2, PTK2, PTK2B, PTPN1, PTPN12, PTPRF, PTPRK, PUF60, PWP1, PXMP2, PXN, PYCR1, PYGL, RAB11FIP2, RAB21, RAB27A, RAB31, RAB4A, RAC2, RAD51C, RAD9A, RAE1, RAI14, RALA, RALB, RALGDS, RAP1GAP, RASA1, RB1, RBM15B, RBM34, RBM6, REEP5, RELB, RFC2, RFC5, RFNG, RFX5, RGS2, RHEB, RHOA, RNF167, RNH1, RNMT, RNPS1, RPA1, RPA2, RPA3, RPIA, RPL39L, RPN1, RPP38, RPS5, RPS6, RPS6KA1, RRAGA, RRP12, RRP1B, RRP8, RRS1, RSU1, RTN2, RUVBL1, RXYLT1, S100A13, SACM1L, SATB1, SCAND1, SCARB1, SCCPDH, SCP2, SCRN1, SCYL3, SDHB, SENP6, SERPINE1, SESN1, SFN, SGCB, SH3BP5, SHB, SHC1, SIRT3, SKIC2, SKIC8, SKP1, SLC11A2, SLC1A4, SLC25A13, SLC25A14, SLC25A4, SLC25A46, SLC27A3, SLC2A6, SLC35A1, SLC35A3, SLC35B1, SLC35F2, SLC37A4, SLC5A6, SLC75A1, SMAD3, SMARCA4, SMARCC1, SMARCD2, SMC1A, SMC3, SMC4, SMNDC1, SNAP25, SNCA, SNX11, SNX13, SNX6, SNX7, SOCS2, SORBS3, SOX2, SOX4, SPAG7, SPDEF, SPEN, SPP1, SPR, SPRED2, SPTAN1, SPTLC2, SQOR, SQSTM1, SRC, SSBP2, ST3GAL5, ST6GALNAC2, ST7, STAMBP, STAP2, STAT1, STAT3, STAT5B, STIMATE, STK10, STK25, STMN1, STUB1, STX1A, STX4, STXBP1, STXBP2, SUPV3L1, SUV39H1, SUZ12, SYNE2, SYNGR3, SYPL1, TARBP1, TATDN2, TBC1D31, TBC1D9B, TBP, TBPL1, TBX2, TBXA2R, TCEA2, TCEAL4, TCERG1, TCFL5, TCTA, TCTN1, TENT4A, TERF2IP, TES, TESK1, TEX10, TFAP2A, TFDP1, TGFB3, TGFBR2, THAP11, TIAM1, TICAM1, TIMELESS, TIMM17B, TIMM22, TIMM9, TIMP2, TIPARP, TJP1, TLE1, TLK2, TLR4, TM9SF2, TM9SF3, TMCO1, TMED10, TMEM109, TMEM50A, TMEM97, TNFRSF21, TNIP1, TOMM34, TOMM70, TOP2A, TOPBP1, TOR1A, TP53, TP53BP1, TP53BP2, TPD52L2, TPM1, TRAK2, TRAM2, TRAP1, TRAPPC3, TRAPPC6A, TRIB1, TRIB3, TRIM13, TRIM2, TSC22D3, TSEN2, TSKU, TSPAN3, TSPAN4, TSPAN6, TUBB6, TWF2, TXLNA, TXNDC9, TXNL4B, TXNRD1, UBE2A, UBE2C, UBE2J1, UBE2L6, UBE3B, UBE3C, UBQLN2, UBR7, UFM1, UGDH, USP1, USP14, USP22, USP6NL, USP7, UTP14A, VAPB, VAT1, VAV3, VDAC1, VGLL4, VPS28, VPS72, WASF3, WASHC4, WASHC5, WDR7, WDTC1, WFS1, WIPF2, XBP1, XPNPEP1, XPO7, YKT6, YME1L1, YTHDF1, ZBTB35, ZDHHC6, ZMIZ1, ZMYM2, ZNF274, ZNF318, ZNF395, ZNF451, ZNF586, ZNF589, ZW10

Column: pnas.2603888123.sd02.xlsx-S2D_Klf_family_DEGs_OSSvsTz_OSS-Unnamed_0
Genes (14): KLF10, KLF11, KLF12, KLF13, KLF15, KLF16, KLF2, KLF3, KLF4, KLF5, KLF6, KLF7, KLF8, KLF9
